Paper: PMC11674438
Gene lists read by software from the paper's tables and supplementary files (Rummagene). Names were converted to human gene symbols, whatever the organism studied; row order is not kept.

Column: mmc2.xlsx-TableS2-Unnamed_1
Genes (204): ABCD2 ACSF2 ACSM2A ADAM10 ADAMTS7 ANKRD18A ANKRD30BL ARFRP1 ARHGAP29 ARHGEF28 ARID1A ASCL2 ASRGL1 ATM ATP13A5 ATXN7 B3GNT6 BAIAP2 BLMH BPGM BTN2A2 C19orf84 C1QTNF8 CACNB4 CAPN15 CCDC186 CD99 CDH11 CDH22 CEMIP2 CFHR5 CHD5 CLCNKB CLEC4D CLOCK CMC1 CNOT2 COBLL1 COL4A2 COPS8 COQ10B CRACDL CSRP2 CUL9 CYP2C19 DACH2 DCTN2 DLG2 EMCN EML2 EMP1 ENTPD7 EPO ESPN EVI2A FAM43B FCGR2A FERRY3 FGR FJX1 FOXC1 FOXD3 FOXE1 FOXE3 FOXF2 FUT9 FYRD1 FZD9 GABRA2 GABRA4 GAS1 GDF10 GNGT1 GPR153 GPR62 GPRIN1 GRIN2C GRIN3B HBB HES7 HMGA2 HSDL1 IGFL2 INSM2 IRX1 ITGA1 KANK3 KLHL5 KMT2D LATS1 LCE4A LINGO3 LRRC10B LRRC73 LSM14A LZTS2 MAFF MAGI2 MAP2 MBNL2 ME2 MEGF9 MELTF MESD METRN METTL21A MICU1 NFE2L3 NFIB NR2F6 NRXN2 NSG1 NTN1 NTNG1 ONECUT3 OR4E1 PAQR8 PBRM1 PDE11A PFDN5 PIK3R1 PITX1 PKN2 PLOD2 PLXNA2 PNMA8B POU3F1 PPP2R3A PPP2R5E PRDM11 PREX2 QTMAN RACGAP1 RBCK1 RCHY1 REELD1 REPS1 RNF130 ROBO2 RTN4RL2 SACK1B SAT1 SCARB2 SDCCAG8 SEC22B SELENOK SEMA6B SEMG2 SEPSECS SERF2 SERTAD3 SETD2 SETD4 SH3RF3 SHB SLC22A17 SLC38A9 SLC5A12 SMAD6 SMIM8 SNAPC5 SNX24 SOWAHA SOWAHC SOX12 SOX18 SOX3 SP9 SPAG16 SPART SRSF11 STPG2 SUPT20H SYT16 SYT4 TAF5L TBL3 TBPL2 TCP11L2 TDO2 TF THADA TLX3 TMEM237 TNFAIP6 TRIL TSPAN19 TTC33 TTC34 UBN2 UGT3A1 UGT8 UPB1 UTS2R VHL VPS13A VPS26A WDR11 ZNF316 ZNF627 ZNF652 ZNF717 ZNF827 ZNF853
